Paper: PMC10316603
Gene lists read by software from the paper's tables and supplementary files (Rummagene). Names were converted to human gene symbols, whatever the organism studied; row order is not kept.

Column: 12920_2023_1585_MOESM1_ESM.xlsx-GOIs-A_list_of_genes_of_interest_GOIs
Caption: The limma package [5**1**]  Supplementary Material 1
Genes (182): ADAM10, ADAM17, AFF1, AHR, ALAS1, APC, APEX1, APOH, ATF1, ATF2, ATF4, ATIC, ATM, ATR, AVP, BBC3, BHLHE40, BHLHE41, BMAL1, BMAL2, BTRC, CAB39, CALU, CCAR2, CCK, CCL2, CCND1, CCND3, CDC27, CDK3, CDKAL1, CDKN1A, CDKN2A, CDT1, CHD4, CHEK1, CHEK2, CLK1, CLOCK, CNOT1, COPS2, CREB1, CREBBP, CRY1, CRY2, CSNK1A1, CSNK1D, CSNK1E, CSNK2A1, CSNK2A2, CSNK2A3, CTCF, CTNNB1, CUL4B, DBP, DDB1, DDX6, DHX9, DNM1L, DNMT1, DR1, DTL, DVL1, DYRK1A, EEF1A1, ELAVL1, EP300, EPO, EZH2, FANCD2, FBXL3, FGF4, FMR1, GADD45A, GADD45GIP1, GPT, GRIN2C, GSK3B, HBP1, HDAC1, HIF1A, HIPK2, HLF, HNRNPM, HRAS, HSPA4, HTR1B, ICE2, IFNA1, IFNAR1, IRF7, KAT6A, KAT6B, KMT2A, MAP4K3, MAPK8, MATR3, MED1, MELK, MYC, NCOA1, NCOA2, NCOA3, NCOA6, NCOR1, NCOR2, NFAT5, NFIL3, NME1, NMT1, NONO, NPAS1, NPAS2, NR1D1, NR1D2, NR1I3, NUCLEOLIN, NUP214, OXT, PARK7, PARP1, PAXIP1, PCLAF, PCNA, PER1, PER2, PER3, PHB2, POLDIP3, POLR2A, PPARA, PPARG, PPIA, PRKAA1, PRKCA, PRKDC, PSEN1, PTBP1, PTGES3, RACK1, RBAK, RBBP5, RBBP7, RBM14, RELA, REST, REV3L, RORA, RORB, RORC, RPL5, RPS6KB1, SENP1, SIRT1, SMAD3, SMAD4, SMC1A, SP1, SPAG5, SPEN, SRCAP, SUMO1, TEF, TERT, TGFB1, TIMELESS, TNF, TNKS, TNRC6A, TP53, TSC1, TSC2, USO1, USP47, WDR5, WEE1, WNK1, WRN, XPA, XRCC5, XRCC6, XRN1

Column: 12920_2023_1585_MOESM1_ESM.xlsx-GOIs-Unnamed_2
Caption: The limma package [5**1**]  Supplementary Material 1
Genes (181): ADAM10, ADAM17, AFF1, AHR, ALAS1, APC, APEX1, APOH, ATF1, ATF2, ATF4, ATIC, ATM, ATR, AVP, BBC3, BHLHE40, BHLHE41, BMAL1, BMAL2, BTRC, CAB39, CALU, CCAR2, CCK, CCL2, CCND1, CCND3, CDC27, CDK3, CDKAL1, CDKN1A, CDKN2A, CDT1, CHD4, CHEK1, CHEK2, CLK1, CLOCK, CNOT1, COPS2, CREB1, CREBBP, CRY1, CRY2, CSNK1A1, CSNK1D, CSNK1E, CSNK2A1, CSNK2A2, CSNK2A3, CTCF, CTNNB1, CUL4B, DBP, DDB1, DDX6, DHX9, DNM1L, DNMT1, DR1, DTL, DVL1, DYRK1A, EEF1A1, ELAVL1, EP300, EPO, EZH2, FANCD2, FBXL3, FGF4, FMR1, GADD45A, GADD45GIP1, GPT, GRIN2C, GSK3B, HBP1, HDAC1, HIF1A, HIPK2, HLF, HNRNPM, HRAS, HSPA4, HTR1B, ICE2, IFNA1, IFNAR1, IRF7, KAT6A, KAT6B, KMT2A, MAP4K3, MAPK8, MED1, MELK, MYC, NCOA1, NCOA2, NCOA3, NCOA6, NCOR1, NCOR2, NFAT5, NFE2L2, NFIL3, NME1, NMT1, NONO, NPAS1, NPAS2, NR1D1, NR1D2, NR1I3, NUCLEOLIN, NUP214, OXT, PARK7, PARP1, PAXIP1, PCLAF, PCNA, PER1, PER2, PER3, PHB2, POLDIP3, POLR2A, PPARA, PPARG, PPIA, PRKAA1, PRKCA, PRKDC, PSEN1, PTBP1, PTGES3, RACK1, RBAK, RBBP5, RBBP7, RBM14, RELA, REST, REV3L, RORA, RORB, RORC, RPL5, RPS6KB1, SENP1, SIRT1, SMAD3, SMAD4, SMC1A, SP1, SPAG5, SPEN, SRCAP, SUMO1, TEF, TERT, TGFB1, TIMELESS, TNKS, TNRC6A, TP53, TSC1, TSC2, USO1, USP47, WDR5, WEE1, WNK1, WRN, XPA, XRCC5, XRCC6, XRN1

Column: 12920_2023_1585_MOESM1_ESM.xlsx-Spearman_Corr_values_LGG_GOI-Spearman_correlation_values_for_GOIs_in_LGG; 12920_2023_1585_MOESM1_ESM.xlsx-Spearman_coefficients_GBM_GOIs-Spearman_correlation_values_for_GOIs_in_GBM
Caption: The limma package [5**1**]  Supplementary Material 1
Genes (128): ADAM10, ADAM17, AFF1, APC, APEX1, APOH, ATF1, ATF2, ATF4, ATIC, ATM, ATR, BBC3, CAB39, CALU, CCK, CCL2, CCND1, CCND3, CDC27, CDK3, CDKAL1, CDKN1A, CDKN2A, CDT1, CHD4, CHEK1, CHEK2, CLK1, CNOT1, COPS2, CSNK1A1, CSNK2A2, CTCF, CTNNB1, CUL4B, DDB1, DDX6, DHX9, DNM1L, DNMT1, DR1, DTL, DVL1, DYRK1A, EEF1A1, ELAVL1, EZH2, FANCD2, FMR1, GADD45A, GADD45GIP1, GPT, GRIN2C, HBP1, HDAC1, HIF1A, HIPK2, HNRNPM, HRAS, HSPA4, IFNAR1, IRF7, MAP4K3, MAPK8, MATR3, MED1, MELK, MYC, NCOA1, NCOA2, NCOA3, NCOA6, NCOR1, NCOR2, NFAT5, NME1, NMT1, NPAS1, NUCLEOLIN, NUP214, PARK7, PAXIP1, PCLAF, PCNA, PHB2, POLDIP3, POLR2A, PPIA, PRKDC, PSEN1, PTBP1, PTGES3, RBAK, RBBP5, RBBP7, RBM14, RELA, REST, REV3L, RPL5, RPS6KB1, SENP1, SMAD3, SMAD4, SMC1A, SP1, SPAG5, SPEN, SRCAP, SUMO1, TERT, TGFB1, TIMELESS, TNKS, TNRC6A, TP53, TSC1, TSC2, USO1, USP47, WEE1, WNK1, WRN, XPA, XRCC5, XRCC6, XRN1
